Paper: PMC11368888
Gene lists read by software from the paper's tables and supplementary files (Rummagene). Names were converted to human gene symbols, whatever the organism studied; row order is not kept.

Column: 18_2024_Article_5419.nxml-Table_1-Gene
Genes (6): ATP10B ATP13A2 GBA1 LRRK2 TMEM175 VPS35
